Paper: PMC12394651
Gene lists read by software from the paper's tables and supplementary files (Rummagene). Names were converted to human gene symbols, whatever the organism studied; row order is not kept.

Column: 41598_2025_15349_MOESM1_ESM.xlsx-Integration_sites-Unnamed_7
Genes (182): ANKRD36C ANO10 AOAH AP1G1 AP3M1 ARHGEF18 ARHGEF3 ARID5B ATAD2 ATAD2B ATP11B BACH2 BCAS3 BTN3A2 CAMK2D CAPN1 CARD11 CASC3 CBFB CBL CCM2 CCND3 CCT7 CD4 CD84 CEP128 CEP350 CEPT1 CHD1L CLINT1 CLTC CNTRL COP1 COPS4 CRKL CSNK1A1 CSNK1G3 CSTPP1 CTC1 CYTH1 DCAF1 DCAF17 DENND4C DIDO1 DNM2 DNM3 DNMT1 DNPH1 EDRF1 EMC2 ERGIC2 ETAA1 EYA3 EZR FAM107B FAM217B FANCA FAR2 FBXO38 FCHSD2 FNDC3A GFOD1 GLE1 GMEB2 GPATCH8 HDAC4 HDLBP HECTD2 HIVEP3 HNRNPC HORMAD2 HUWE1 IKZF1 IL2RB IP6K1 JAML KANSL1 KAT6A KDM4A KLHL18 KMT2A KMT2C KMT5B LRPPRC MAML1 MAP2K4 MAP4K5 MAPRE2 MEIOC METTL4 METTL8 MFHAS1 MGAT5 MOSMO MPRIP MRTFA MRTFB NCOR1 NFATC3 NIN NPEPPS NPLOC4 NPR2 NSD1 NSF PARD6B PDE3B PDE6A PDK3 PDZRN4 PHF21A PITPNC1 PJA2 PLPPR5 PPP1R7 PRDM2 PRIM2 PRPSAP1 PYM1 R3HCC1L RAB11FIP2 RAB14 RABEP1 RANBP9 RAPGEF2 RBL1 RBM45 RBM6 RCOR1 REL RERE RNF19A RNF24 RNF4 RPA1 RPRD2 RPTOR SARNP SCFD1 SDCBP SENP7 SLC25A36 SLC44A2 SMG6 SMIM3 SPEF2 SPNS3 SSBP2 STAT5B STAU1 STK4 STRN SUPT3H SYNJ1 SYNRG TANGO6 TERB1 THEM4 TMEM161B TMEM50B TNRC6A TNRC6B TNRC6C TSLIG3B TUT4 UBL3 UBR1 UBR2 UQCC2 URI1 VGLL4 WAPL WASF2 XPO6 YTHDF2 ZDHHC17 ZNF41 ZNF609 ZNF615 ZNF737 ZNF81 ZZEF1
